Paper: PMC10979949
Gene lists read by software from the paper's tables and supplementary files (Rummagene). Names were converted to human gene symbols, whatever the organism studied; row order is not kept.

Column: nihpp-2024.03.12.584469v1.nxml-Table_2-Gene
Genes (6): KIF15, DLGAP5, SAMHD1, JPT1, CARNMT1, HMMR

Column: media-2.xlsx-secondary_screen_counts-gene; media-2.xlsx-secondary_median_lfc-Gene_id; media-2.xlsx-secondary_qnorm_dif-Gene_id
Genes (1383): TUBGCP6, BASP1, LSM7, HJURP, ESCO1, MYADM, CRH, NAA50, IPO9, CCNB3, C1R, SAMD4B, RUMY3, FMN2, PSMD12, THRSP, SP7, SUMO2, XPO6, CSNK2B, LIPT2, IFNGR1, KRTAP22-2, CENPP, LPAR2, TUSC1, TMC6, DYNC2LI1, TERF1, DDX42, HNRNPF, C2orf69, TFAM, EPHX3, ZNFX1, FAM222A, BEST4, CDK19, PSMD2, FXN, KIF15, HMMR, CENPQ, KLF16, CLPP, COPA, CENPC, TMEM44, COMMD5, DYRK1B, PNLIPRP2, UBE2I, WIZ, TMA7, ITGB3BP, CENPL, DNAJC9, CHRNA10, CDC23, COL15A1, PLEKHG6, RRP9, MISP, LRRC71, TRIM64C, GINS1, NINL, MTHFS, PRMT2, MT1X, GAN, RASL12, HNRNPD, BTG2, FANCC, NKX6-1, MED16, NEDD8, CEP57L1, SGO2, CHPF2, CEP170, G3BP1, GATAD2A, RAD51AP1, CA9, CCDC6, TINF2, NEXN, LSM11, RAD21, LHX2, MAGEC3, APOL6, ANAPC16, KHK, CEP120, KIAA1217, ORC6, SMCO4, KMT5A, SAFB2, SMC5, TST, NAE1, PRKCSH, USPL1, DEAF1, NCAPG2, KATNAL1, PDCD7, PRRT3, PRR14L, NSMCE3, NDC1, PSMA2, CETN1, MCM5, NUMA1, ACAD9, RFC4, WSB1, AURKB, SMC1B, TUBE1, FBXO8, FGD3, CEP104, KCTD5, AHCTF1, PNRC1, CES4A, ZNF775, SHPK, NEB, CEP76, VCP, PPP6C, PPP2CA, DCLK2, UQCRH, CWF19L1, CNTNAP2, NUP160, KATNAL2, TXNDC9, FCN2, NUMBL, BEND4, DCTN2, SIX5, THBS4, IFRD2, HASPIN, CHCHD5, ANKRD31, CARS1, SETDB1, MASTL, CPEB1, CDYL2, BBS1, MRPS25, FZD10, CCDC47, GALNT4, BUB3, DBF4, TLR1, SPRING1, MED13L, UBR4, NLRP1, ABL1, CEP68, KLHL33, NLRC4, PSMD10, ANAPC15, B3GNT6, RHBDL2, C11orf87, TBCK, CHMP6, CDK12, PAFAH1B1, NDUFAF2, CDCA8, ZNF592, NUP85, SLC2A7, PCDHGB5, HAUS3, CLTC, UBL5, ISG15, PSMC2, PCNT, NUP54, KIF2B, PDS5A, FANCF, TOP2A, TBCD, RNPC3, UHRF1, CFC1B, MAPRE3, NUP210, BIRC5, RAD21L1, HOOK2, PDS5B, GJA5, CDH24, PYGM, HAUS6, CDK5RAP3, SKP2, MAD1L1, SEC61B, NXT2, DYNC1LI2, TBX4, PSMB6, RPA2, DDX6, KRTAP9-2, ALAD, TUBB2A, SPAG5, HAUS5, OGA, TBCB, SLC15A3, ZWINT, KRTAP10-4, PSMC3, BBS12, RPA3, TUBA3E, FTH1, NDC80, CEP250, ZNF830, P2RX5, KLC3, ASB3, TSSK2, GPR34, MAD2L2, MRPL21, EZH2, CARNMT1, PRR29, BRAP, ASAP3, NUP98, SPPL2B, PPP2R3B, URI1, FANCB, CENPA, SMAGP, SLC6A9, PSMA3, CENPH, ACSM3, MGAT5, FUCA2, PSMB3, DYNC1I2, SORBS3, CCNA1, RPL18, SGO1, KATNBL1, CSNK1G1, RFC1, EIF1, EVPLL, NUP133, AGAP6, KIF20A, CHRNB2, INAFM1, TSR2, ZNF574, XKR7, TMPPE, CCT8L2, CDC27, FANCM, CNN2, RCN1, PSMA8, THBS1, COLQ, KIFC1, ESCO2, DYNLL1, NAPA, SMC6, CETN3, PPP2R2C, DYRK1A, HAUS7, GMEB1, RGMA, CAMSAP3, ATG4C, CAMSAP2, ACACA, GTF2E2, TMEM35B, GET4, DELE1, OTUB1, EVI5, KPNA2, PRR23C, TUBB3, SMC1A, PSMA6, RRM1, PLK1, MTR, EGR3, CFAP47, ANP32A, TSLIG2, CKS2, FOXM1, CENPB, PGAM2, HERC4, CCDC71L, IDH3A, TERB1, ANAPC10, RAD51B, PSMB1, UBA6, GATC, NUP107, UBE4A, KLF14, CBX5, MIXL1, MYH7B, RPL36A, SCN8A, RAB5A, TMEM237, TPR, ILDR2, CBX3, AURKA, CCT6A, CEP43, SLC30A9, KIF2C, POT1, NUP50, PSMB8, TMEM107, ORC4, TBCEL, STAG3, DYNLT1, PPP2R2A, SOD2, CFDP1, SUGT1, NSMCE1, CEP19, CDC25C, POLL, TPK1, DNAJC7, AGAP1, CCDC34, CDHR4, MCM10, MRTFA, CAPN5, AGPAT2, CAPZB, KIF14, CAPRIN1, GNE, SMTN, EPHB6, WDR45B, ASB16, NCAPG, JARID2, MIS18BP1, TENT4A, SUV39H1, CEP128, SRP54, NSMCE4A, XRN1, PSMD14, TSHZ1, SPINDOC, STING1, NBPF9, KCNC1, DYNLRB2, SLC38A4, ZNF333, IPMK, PAQR7, MAPK1, RAB36, LCE1E, JUNB, ORC1, NTPCR, FOXI3, SHFL, RELB, MAPRE2, ZCCHC9, PSMC4, RING1, KLHDC4, EEF1B2, PPP2R2B, CEP55, CKS1B, CEP290, PMF1-BGLAP, RPL10A, CKAP2, ANAPC13, ASPM, SLC17A9, SHKBP1, KRT27, ACTL6A, BRCA2, CEP44, AMH, CDH16, RACGAP1, ANAPC2, RPS6KA1, HINT2, CLSPN, DKC1, DYNLT3, NUP214, NUSAP1, VSIG10L, WDR46, TXNL4B, CDK5RAP2, PSMA1, XCR1, TUBAL3, CTBP1, EPPK1, TMEM132B, DARS1, RAD9A, PGLS, RABAC1, LAMTOR1, TMEM17, SLC28A1, PPP1CC, NXT1, ARHGEF10, SPSB2, GTPBP3, CDO1, AKIRIN2, HAUS1, NSG2, UBE2J2, NARF, POLR1F, ANK2, AHCYL2, PMF1, ACCS, ARPC4, YAP1, TMEM26, BORA, TAF5L, BTF3, AKAP9, ABCC2, PSMC1, TRPV5, ZNF276, BARHL2, TUBB1, MCM7, RAC3, NBPF1, UBE2C, ANAPC4, CDT1, ZNF207, TCTN1, DYNC1H1, CEP85, BBS4, LSM4, XPO5, PSMD8, KNL1, CEP63, PSMD6, ELMOD3, H2AC20, KIF18A, FIBCD1, RPA1, PSG7, SMC4, CDC6, PPP2CB, CCNB1, PGRMC2, UPK3B, RPL37A, PBLD, GALNS, COL4A1, MAP4K4, GALNT7, KPNA7, SULT4A1, TMEM216, KRTAP10-5, BTAF1, SMIM2, ZNF256, NLGN4Y, SLC35A4, ITPK1, TPSB2, DYNLRB1, ZNF736, BTF3L4, CPAP, ZCCHC13, POLR2A, TUBA1A, CHMP2A, RPL23A, SRD5A2, C21orf140, CTAGE6, EFTUD2, GADD45A, PSMB11, KCTD12, MED12, CEP85L, MTMR11, CCDC78, MCM4, CENPM, NUP37, TUBG1, PSMD9, UBA1, ABRA, CD300LF, HLA-B, FCSK, PLEC, WDR77, CLCA4, KIF23, NRK, NUDT2, PRIM1, NIN, NCAPD3, USP17L21, MTIF2, MOB1A, CEP78, SEC13, SPC24, CHGB, TCHP, TNS2, C1orf159, GOLIM4, SMCHD1, RNASEH2A, ATG4D, NSMCE2, EIF2B3, NUP88, GMNN, H2AX, LCE3D, PSMC6, KRTAP21-1, CCDC27, A3GALT2, RAPGEF4, GPI, TBCCD1, SLC9A3, CANX, FASLG, NPHP1, RNF212B, NANOG, MKS1, GINS2, SAMHD1, ATP2A1, TCTN2, ASIC1, ACTR1B, SH2D4B, LCK, PPP2R5A, TNFSF15, PABPC1, MAB21L1, TUBA3C, GINS4, TNRC18, NRDE2, HSPA4, CAMSAP1, USP22, IMMT, SPDYE5, COX15, ROS1, CDC25A, TCF4, TBCE, KATNB1, SMC3, SPDL1, TBCC, WEE1, PCDHGC3, CHPF, LGR5, WDR18, RANGAP1, GJB3, CCT6B, TUBA1B, PSMD4, SSX4B, PROX2, CEP15, CCT7, INS, CENPF, ABCA6, GRAMD4, DCANP1, ODF2, SSTR4, PSMA7, TUBA8, PPP2R3A, ATP5F1A, BUB1, FLVCR1, PLK4, OIP5, TOP3A, SPATA3, ZNF883, CHRNA4, GPR88, DNAJC2, NDUFAF6, CHCHD1, NUP43, SKA2, GINS3, HAUS2, BAP1, GMPS, CCNB2, PRKAB1, FDX1, C16orf46, CELSR3, TMEM67, ANKFY1, STRA6, ASAP1, MAEA, ARHGAP42, KLHL26, ZNF396, MTF2, LONP1, SREBF2, C6orf120, NUP188, KAT2A, GSN, TUBB, B3GALT2, BBS5, TUBB8, ORC2, PSMA5, TOP1, CEP72, ANKDD1B, GREB1L, CHAC1, TRIM50, DHX35, RRM2, TMEM231, NADK, IER2, LMBR1, HDGFL1, EIF4G2, CSNK1D, RPL24, CENPE, GGNBP2, STAG2, SASH3, CKAP5, SYNDIG1L, CCDC61, EIF3I, NDUFB3, CREB3L4, GNPNAT1, HAUS4, OFD1, USP6, ZFPM2, TUBGCP4, SEC23B, MSC, CCDC70, HES7, ASPRV1, HECTD2, SBK3, DNAJB12, SLC25A12, APEH, LAMTOR2, MED6, HAUS8, TEAD3, CCNL1, YPEL1, ANAPC7, FANCG, TPCN2, RHBDD3, CEP89, POTEA, MVB12B, CEP70, PPP1CB, MCTS1, XPO1, IL10RA, CCT8, NUP153, PPP2R5E, FGF10, TRMT2A, CPSF4L, CLEC19A, PTPRN2, PIGB, IMMP2L, GRIP2, SRSF2, RUBCN, RBKS, NUDCD1, C2orf66, BAGE5, PPP1R3F, CDC26, CDC16, STK10, PNMA6A, DCTN5, SUPT20H, NINJ2, PSMD3, NASP, CEP192, PRPF18, PNISR, PGAP6, SOX6, IRS4, ABHD11, SPATA31C1, C1QBP, PMFBP1, TUBD1, TELO2, BBLN, DEUP1, INCENP, NDUFS4, MCM2, BBS7, GTSE1, MAU2, FGF8, TRIP13, TFPT, RBM27, MAD2L1, CTTN, KAT2B, PER1, TUBB4B, CHEK2, RNF220, ODC1, ZNF567, NPAS1, XAB2, CENPW, ALKBH2, SRPK3, TBCA, ABHD16A, DYNC1I1, DCTN3, PRR5, DAPK3, SOX18, SASS6, CCT2, TOMM20, GAPDH, ELAPOR1, CSE1L, PTGDR2, NSUN5, PSMA4, NIPBL, FARSA, ATP6V0C, CTRL, UBR2, SMC2, KNTC1, EXOSC2, RXRB, ASCL1, CENPO, POLR2I, ZWILCH, POC1A, DYNLL2, FAM9B, PSMD11, ECT2, ZC3H12D, KPNB1, FZR1, CADPS, RIPPLY3, KIF11, NDEL1, B3GLCT, NUTM2D, IFFO2, FOXRED2, PCOLCE, MZT2A, FBXW11, JPT1, DCTN4, DNAJB2, NGDN, HLA-DPB1, STK11, LIN52, ONECUT3, KSR1, BANF1, RBM10, SIX4, VARS2, FANCA, PROCA1, UBE2M, CCZ1B, AMY2A, PCM1, C16orf82, CEP95, CSNK1E, ACTR3C, RFC2, SAMD11, DNAJC19, CD276, LTBP4, TERT, VCX3A, RFC5, DSN1, DDX19A, HSP90B1, SSRP1, GLG1, MRPS31, COG3, ACTR1A, SP1, TUBA4A, KCNA5, ETS2, BUB1B, AQP8, NAA10, PSMD5, PSMB2, TNC, CEP97, POLE, CD3E, CDC123, PRC1, PPP1R35, PPP2R5B, CCNA2, NDUFA6, H2BC11, PTPN7, HCN1, GTF2E1, NUDC, GLT6D1, DUS3L, FEN1, CDC25B, TUBGCP5, SPATA32, FIGLA, CSNK1G3, BRCA1, NUP205, ANAPC1, MAP3K1, KNSTRN, TIMELESS, POC5, DIRAS3, DYNC1LI1, ZDHHC22, PSMB10, DYNC2H1, PRNP, CFAP298, PDCD2L, RPL11, SPATA31C2, TUBGCP3, PPP2R3C, SPATA31A7, TMEM40, HHIPL1, DENND3, DLGAP5, SSX2IP, PPP2R5D, CDC34, PCDHGA4, NUP210L, CRIPT, ZNF445, ZW10, TERF2, NCAPD2, TP53I11, CDC45, LINGO1, SCML1, CRTAC1, CD300E, CFAP210, MZT2B, MBD3L5, SKA3, TACC3, ZNF362, TRIM3, MAGEA9B, TRIM41, NSL1, MAPRE1, TRIM26, SPC25, CFAP410, RAD51, ECSIT, CD2BP2, H2AZ1, NR5A1, NUP93, DARS2, CSNK1A1, FBXO34, KIAA1614, SPICE1, ESR2, CKLF-CMTM1, GRIK4, FANCI, SLC2A13, ST8SIA2, FJX1, CCT5, TUBA1C, TOPBP1, TRRAP, GOLGA6L1, PPP1R16B, GPS2, SDHD, FUT4, MAP1S, MZT1, CNOT10, NUF2, FAM76A, PIH1D1, SCAMP4, RNASEH1, DAD1, PIGV, TSPYL2, SPI1, PKD1L2, CCT3, HCCS, CNNM4, CALD1, SLC6A12, FAM20A, USP27X, CFAP184, EEF1A1, CSNK2A2, CCDC116, MRPS35, CLEC18C, SLC19A1, FANCL, PSMD13, TUBA3D, CCNO, MAD2L1BP, TMEM200B, COX8C, CEP164, NCAPH, UBA3, BBS10, PTPRQ, CDC20, XRCC6, PPP1R1B, NUP62, CENPK, KDM6A, WNT8A, TAC4, POC1B, CUX2, HCAR2, TBC1D25, LRRC69, FOXP4, CEP57, CDK1, PRPF19, KIF4A, BBS2, JPH1, SPOUT1, COL6A1, CCDC190, IKZF1, ASXL2, MCMBP, TACR2, VHL, DTL, PCP2, EPB41L3, C6orf141, ESPL1, MCM6, TARS3, PSMD7, CSPP1, TRIM72, PPM1D, UNK, CENPU, CTDNEP1, NPM1, LDLRAP1, FANCD2, TRPC4, PRKG2, CDCA3, ADAMTSL3, OSTM1, TXNRD1, TUBG2, RAN, CALR, ZNF704, PHTF2, CEP295, PSMC5, RPRD1A, PTK2B, ARRDC2, FBXO9, VWA5B1, DYNLT4, COPS3, TVP23C, PRUNE1, CDC20B, PLXDC1, XPO4, SPSB4, NUP35, MROH1, CKAP2L, CENPT, CDKL3, ARID4B, BLTP2, MRE11, USP15, MTCH2, SLC10A6, LRCH3, C17orf100, BOD1L1, GTF2F1, PSMB9, CDK6, FBXO5, ADAMTS14, CSNK1A1L, PFKM, CNTNAP1, CFAP57, CEP112, NOL9, NEK2, LMLN, SLC38A7, PCNA, CEP152, SRGAP2, TAF1C, RAB3D, WASHC5, ALDH1B1, PRSS50, PODXL, PARPBP, LHFPL3, SUPT7L, IPO4, ZNF275, ORC3, TRIM29, RAB10, NDE1, PPP1CA, SHROOM3, EARS2, STAG1, EFNB3, PSMB4, CTPS1, FOXD4L4, MCM3, C11orf96, PTTG1, MRPS11, WIPF2, MPND, UBQLN2, CPSF7, SACK1E, PTPA, NOL3, ADAMTS7, CENPN, FAM153A, PI16, CAVIN1, URB1, ARID1A, ANO1, KDM4D, GXYLT1, BTNL2, MOB1B, MAEL, MKI67, MED1, POLR2K, INF2, CETN2, DHX16, CEP170B, ATP5PD, SGSH, KIF18B, EEF1AKMT2, SPON2, ANAPC11, ZFP36L1, RIOX1, CPZ, CCT4, C14orf93, HTRA2, C3, DCHS1, RRS1, SHISA5, ANLN, LMNB2, CAPS2, POLR3A, PIDD1, NCAPH2, ZSWIM8, PSME3IP1, UBE4B, SLC38A10, PMEL, TDRD6, LEMD3, DRP2, DCTN6, UBE2A, CEP350, IPO8, ART1, BBS9, C6orf15, RIN1, MAGEB5, RFC3, FOLR3, PSMB5, MIS18A, SLC35E1, C8orf58, SERBP1, IDI1, CEP135, TPX2, BHLHE40, CDCA5, OSBPL10, FOXK2, B3GALT5, EZH1, NDUFAF3, DCTN1, KATNA1, RPL32, PRPF31, XPO7, EWSR1, RCC1, MTBP, KIF2A, KLK5, PPP2R5C, TUBB4A, CSNK2A3, PEX26, GAK, GOLGA6C, SKA1, INTS6, POLR1B, COMMD6, SPEF2, THSD7A, COPS5, ERCC3, NPHP4, IFNL1, ORC5, PSMB7, PTPMT1, ZNF24, C19orf84, SECTM1, CENPI, ZBTB9, ZGLP1, L1TD1, DCAF7, EPRS1, CDK2, CEP41, NPBWR1, TCTN3, FANCE, CELA2B, CDK11A, USP17L4, TTK, CDRT4, HSD17B6, CLPTM1, FLRT1, TONSL, FAM228B, EPN3, MTUS2, CSNK1G2, CCP110, NBPF15, TUBB6, CHEK1, BPIFB2, NUP155, CSNK2A1, ANAPC5, NFIX, STIL, FKBP2, ERCC6, SLC34A1, NDUFAB1, ZNF761, TUBB2B, HOXB2, CMIP, LENG1, GAD2, CBX1, MIS12, NEDD1, PDGFRB, EIF4G1, HSPA1B, ADM2, SEH1L, PSMD1, TUBGCP2, RAD17
